Paper: PMC11304523
Gene lists read by software from the paper's tables and supplementary files (Rummagene). Names were converted to human gene symbols, whatever the organism studied; row order is not kept.

Column: SC-015-D4SC00733F-s001.pdf-49-Atom1
Genes (8): C12orf57, C2, C3, C4A, C5, C6, C7, C9

Column: SC-015-D4SC00733F-s001.pdf-53-C1
Genes (11): C12orf57, C2, C3, C4A, C5, C6, C7, C9, HMX1, HSPB8, PLAC8

Column: SC-015-D4SC00733F-s001.pdf-53-C2
Genes (10): C12orf57, C2, C3, C4A, C5, C6, C7, C9, PLAC8, SUPT20H

Column: SC-015-D4SC00733F-s001.pdf-57-F2
Genes (6): ATP5PF, F2, F3, F5, F7, F8

Column: SC-015-D4SC00733F-s001.pdf-57-F2_1
Genes (7): ATP5PF, F2, F3, F5, F7, F8, F9
